Paper: PMC9465206
Gene lists read by software from the paper's tables and supplementary files (Rummagene). Names were converted to human gene symbols, whatever the organism studied; row order is not kept.

Column: fbioe-10-978211.nxml--No; DataSheet-1.docx-1-No
Caption: (1.5–82.2 Kb) that randomly distributed in different positions of the E. coli MG1655 genome (**Table 3**)  Details of the deletion events in the five selective mutantsD1D2D3D4D5D6D7D8D9D10D11D12D13
Genes (7): MAB21L3 DIO3 UBA7 ACKR2 USE1 DIO2 CENPX
